Source: Rummagene, which extracts columns of genes from supplementary tables. Genes are given as human symbols even where the study used another organism, and not in the table's order.

Genes (2292): KCNT1, SLC30A10, VTCN1, S1PR4, CD163, HMGCS2, GZMM, CLEC12B, ASB15, BCAS1, S100A2, HLA-DRA, GAL3ST4, PPM1L, MMP8, TMEM174, EPHA7, APCDD1L, FOXN4, FYB1, HSD11B1, CTSK, BARX2, WT1, HTR4, DAPP1, EVI2B, GZMB, COL5A2, PBX3, FGR, ARHGAP15, TWIST2, WARS1, PAX5, ADRB3, TNFRSF9, SIRPB2, C11orf21, KCNJ13, KLHL1, CTNNA2, TMEM114, FUT3, RAB7B, TLR8, BRINP2, CCL19, AMELY, ALOX5, CNTN5, HLA-DRB5, F13A1, IGLL5, ANXA8L1, CD1A, SLC5A5, RAB37, HJV, KHDRBS2, PNMA5, USP2, ATRNL1, NEUROG2, LRRN4, HDC, CD163L1, CYP27B1, SYNPO2L, TNFSF18, HCLS1, S100A8, FCRLA, RIMS4, IL36G, SPN, PYGM, ARL4C, TRIM72, KLK15, PTGES, RGS4, SH2D4B, CLDN10, GATM, CCR8, RAB39A, BARX1, CCN5, LIPF, ZNF804B, GLI1, KLHL34, SYT13, ALPI, OR6T1, PILRA, CDH19, HLA-DRB1, NTNG1, IFI30, KCNG4, FCER1A, APOBR, SPMIP5, TTC29, SRRM4, LEFTY2, MT1F, TSPAN18, C1S, EGLN3, SMYD1, FCGR2B, GABRA4, KRT222, MARCO, LILRB4, RUNX1, TMEM255A, KRT75, IL21, FMO2, FGF19, IL17REL, TUBA3E, GZMK, CD8A, EGF, COX4I2, TIMP4, LAMC3, IFIT3, HTR1A, INSC, S100A7, SOWAHD, LY6D, ESRRB, TYROBP, SPOCK3, KLK1, SLAMF7, SCN1A, CIDEA, C19orf81, CD80, SPIC, SLC26A7, APOL4, RELN, APOBEC3A, NCF1, ACOT11, TMEM176A, FADS6, ETV7, GCK, IGFL2, DNAI2, STK17B, DOCK2, TCEAL6, CFTR, C19orf38, NLRP6, H4C4, ROPN1L, TTR, LMNTD1, IL26, ITGB2, POU2F2, AIF1, PSG9, IL18, IFTAP, HPGDS, VCAN, SRARP, TRAF5, GABRQ, TFPI2, DES, TLR7, TRPV2, CD72, CFAP47, CPA3, EPHX3, CD37, C16orf46, FUT2, LIPG, DIO2, CORIN, KRT17, HSH2D, PRKG1, IRS4, CIMIP2C, DMRTB1, ALOX15B, LIPI, ZMAT4, MSR1, CHST4, MICB, SLC11A1, APOL6, ISG15, CPNE4, BRS3, CCL11, SLFN12L, APLN, ACOT12, SLC10A4, SIGLEC1, FAM171B, CD274, CTSS, IRF8, WNT2, NEU4, AGTR1, FAP, DLGAP1, FMN2, TBX21, SERPINB11, FREM2, FASLG, HAP1, APELA, IL33R, LKAAEAR1, KY, ENTREP2, CLC, FCN1, GRM3, ERO1B, LOX, TTC24, NCF4, FCAR, TNFRSF18, CTNND2, SLC4A1, FTCD, IFI16, RUNX3, INHBC, DLK1, RPRM, FUT9, ZAP70, DERL3, GGTLC1, COL5A1, VNN2, SIX2, TP63, XCL2, COLEC10, SYT3, HOXA13, DCN, CSF2RB, ITGB4, SLC15A3, TM4SF4, MARCHF11, KRT13, CCL22, PRSS33, RGS7, TRIM15, CYP17A1, CDON, SCUBE3, EDA, FCGR3A, SLCO4A1, ANKRD22, STAT4, PNMA8C, ADCY1, MYPN, FCER1G, C16orf96, EPHB3, CLEC5A, SEPTIN1, CAPN9, SNX10, CHI3L1, TMEM158, PLAAT4, ITGA11, TRIM50, EGR4, CD79B, VWA3A, FAM163A, CDX2, PLEKHS1, CP, MS4A14, CYTIP, SCGN, KLK2, IHH, C5orf58, SYT1, PAIP2B, LDHD, CHRM1, MME, MT1G, HES2, SLC7A3, RFLNA, BCL2A1, OR1N2, KRT72, RGS2, KIR2DL3, SLC35F4, SLC7A14, AGBL4, SLC9A4, LRP2, SMCO2, DDIT4L, ANK1, VNN1, SMIM33, TLR6, CHGA, TMEM236, SDR16C5, LINGO2, SLC19A3, C10orf71, XCL1, SLC43A1, COL4A6, WFDC8, FZD9, KCNK6, PRDM12, ANKRD30A, TMEM179, TMEM38A, CD207, TTC34, PODN, H1-2, SIGLEC10, PTGDR, PROKR2, RGS8, MNDA, FOXR1, NKX1-2, NLRC5, TMEM156, PRAMEF17, PTGFR, BFSP1, BLK, SFTPA2, TBR1, TFCP2L1, OR11L1, SLC22A16, SPOCD1, H1-6, GALR1, FCER2, SLAMF6, TLX1, TSKS, VAV1, KCTD12, GPR61, BPIFB1, ABCA9, GPR65, CXCL3, GSDMC, FBLN2, CYP4F3, GREB1, PITX3, ELANE, TRAT1, DSG3, CALHM4, MC4R, CSAG1, CBLN1, PTGER2, TWIST1, KRT5, PRRT4, TNN, PLEKHG4B, PRLHR, SORCS3, MCHR1, CA4, GJB1, MEGF11, ZBP1, BEND4, SHOX2, ADRB2, DNTT, GNA14, MMP11, COL1A1, SORBS2, DUOX2, STAT1, RYR2, ITGA2, MAGEL2, PAX7, VGLL1, RAG2, RNF157, DUSP15, FBXW10B, FN1, RUFY4, ENPP3, REELD1, HP, SERPIND1, IL27, AQP9, KRT1, PLCB2, GPR37L1, C1orf162, SFTPA1, CLEC1B, AIM2, NRSN1, CLEC17A, NABP1, INHBA, RTP4, FPR2, SHISA6, TACSTD2, RNF225, PTPRN, GOLGA8S, CRACD, USH1C, KRT6A, CTSW, PIM2, ELOVL3, DSC3, MATN3, ITGAX, MPEG1, OAS3, CXCR5, S100Z, NTMT2, GDA, ERFL, LRRTM4, CKM, LRRN2, NQO1, FFAR1, TREM1, OR4D6, VWC2, SLC1A7, PROKR1, SCGB2A1, ABRA, GZMH, CETP, GPNMB, OR2L3, HGF, ARHGAP4, SLC14A2, CD36, RUMY1, DRP2, CEACAM3, CA5A, SFRP4, NAPSA, WDFY4, CD180, XG, ERAS, HOXC10, SLC38A8, TNFSF9, RTP5, CD86, TIGIT, NTN3, GPR142, NLRP7, NEXMIF, OSM, OPCML, PODNL1, TNFSF14, SAA2, PAH, C8A, CRISP3, TCF7L1, IRX6, CDH6, DAND5, CRTAM, ANXA2, GPR171, CTXN3, ACOT6, COL9A3, TERB2, CLEC4M, AKR7A3, WASF3, AGBL1, AKAIN1, SIGLEC5, ALPG, HGD, MFAP5, KCNA6, SACK1A, GABRB2, TLR1, DIPK1C, STRIT1, CD52, ADAMDEC1, CD69, KRTAP2-3, KLHL40, NECTIN4, IL12B, FSD1, CD7, FOXJ1, CHRDL1, IL23R, IDO1, PIGR, TM4SF1, SLC26A4, CGNL1, TEKT1, CPA5, SLC2A6, CD74, FER1L6, MUSK, LOXL4, ERICH2, CELF2, BEST3, ARHGAP30, TMEM92, S100A4, CHRNA1, FDCSP, SERPINB13, SH2D6, ZNF80, SPATC1, ANKRD66, CWH43, TMPRSS4, DGAT2L6, SELL, CFAP276, DPRX, LBHD2, KIR3DL1, CEP295NL, DST, INSYN2B, CRISPLD2, CAV3, GOLGA8T, LGALS2, NKPD1, SLC7A10, CCDC88B, GAPT, HLA-G, TCF15, LILRA6, FAT3, PRR9, LIN7A, CARMIL2, CLEC4A, FLRT1, CASQ1, SHANK2, EMX1, CIBAR2, NRXN1, RPL3L, SNAP91, IL31RA, CPXM2, MSC, ITGAL, CUX2, CMKLR1, LAG3, EPHA8, MMEL1, CASS4, PIK3CG, CATSPER1, HS3ST3A1, TCL1A, BMP8A, LTBP1, MS4A7, PRKAG3, SHCBP1, IFITM1, CFAP46, RGS13, PSAT1, SPTBN4, MUCL1, HLA-DPA1, ZNF683, CCR1, CASP4, CCL8, JAKMIP3, KANK4, XIRP1, CRYBG2, IPCEF1, KCNE5, LGR5, CALN1, GOLGA8R, MT1M, TMEM244, HORMAD1, RETN, ANPEP, LRRC9, HLA-DQB1, DNAAF1, AR, TGFB3, GLRA2, UTS2, TRAPPC3L, ADCY8, PTH, CHRFAM7A, TCAP, C16orf54, KERA, ST8SIA3, KBTBD8, PDX1, PRAM1, MEP1A, WIPF1, NLRP4, MORN5, SCRT2, P2RY6, SNCB, GPR82, SATL1, PLA2G4F, TAFA4, CST7, SLN, DLL3, GPR83, THBS2, AIRE, PTH2R, MKI67, PSG5, RGS17, ZFP57, BCL2L14, TG, LMOD2, RBM24, ADGRG5, OSBPL6, TRPM2, SERPINB5, HOGA1, GFI1, B3GNT6, CABCOCO1, SYTL5, STAMBPL1, OR5A2, CCL21, C2CD4B, CLEC4C, BCAT1, GRAP2, CALHM6, NCAM1, DNAJC5B, SLC13A2, C14orf180, RDH12, WIF1, S100A10, ATP8B4, ARHGAP9, SELENOV, STAC, LINGO3, PAEP, FBXW10, CXCL5, CXCR3, CORO1A, CD96, SPX, CXCL2, HLA-DOA, CXCR6, FCRL1, PIWIL1, PTPRQ, ITLN2, GPR150, CEACAM4, MEDAG, LDLR, CHRND, POPDC3, EHF, MYT1L, LILRB3, KIF5C, ATP1A3, PYHIN1, ELAVL3, TECTB, AHNAK2, CASP1, KCNIP3, ANXA13, CECR2, WDR49, TRARG1, CALY, NCAN, IGFL3, TNFSF13B, LILRB2, SLC13A5, GLDC, KLRC4-KLRK1, ALOX15, TESPA1, SMIM35, KCNB2, LIMD2, VIL1, MYOT, SHH, P2RX3, CCL1, OR2L13, AKR1C1, PRR33, KLHL6, LAX1, TBXAS1, VIT, FST, MYH7, GBP6, CDHR5, LBP, VRTN, IL7R, SERPINB10, KCNK17, NKAIN3, KATNAL2, SCGB3A2, SOHLH1, FGL2, HLF, TREM2, GALNT9, CSRP3, NUP210L, SERPINB3, SERPINB4, CST1, C12orf42, GLIS1, IP6K3, DLGAP5, USH1G, PKNOX2, IGSF21, LAMA3, CAPSL, TIPE2, GAD1, JAKMIP2, TNFAIP3, CACNA1S, SH3GL3, IVL, C10orf90, AMER2, GABRG1, PGF, KIF21B, SEMA3C, ARHGAP24, CHRDL2, NTNG2, KIF6, MRC1, CHI3L2, P2RY10, WNT11, IYD, RFX4, MYF6, SALL4, PI3, C7, CCL2, IGFL4, SYNGR3, ITGB6, ELAVL4, PDZK1IP1, CALCB, IL32, JCHAIN, TMPRSS11E, UGT2B17, AEBP1, MS4A4A, ANGPTL7, SERPINI2, CACNG1, NXPH2, VGF, OMD, QPRT, DOK2, NOD2, GRIK4, SERPING1, S100A6, CLCNKA, NPPC, BTNL9, VSX1, BPIFA1, MAGEA12, ARRDC5, NLRP10, CROCC2, PIP, FRMPD2, SOX11, UBASH3A, SLC34A2, SERPINA9, SLAMF1, ARSI, FAM163B, INSRR, HHATL, FXYD4, CTLA4, ST6GALNAC5, TRPM5, SLA2, ATP2C2, SP140, MMP20, H4C5, PNMA6A, CD2, CLEC2B, DLX6, PADI4, GPR174, SIGLEC9, SEMG2, SLC6A14, LYPD6, GLRA3, MICAL2, HTR6, CD1C, IFIT1, LOXL1, CDH16, KIT, GALNT17, KCNMB2, MARCHF1, IL24, HSPB3, LILRA4, CARD11, C1QC, STUM, CCDC190, LILRA2, PRG4, NKD2, ADM2, CCNA1, STAB2, IGFLR1, RGS1, TNFSF8, ADCY2, XKR4, NCCRP1, AZU1, EMID1, TPSAB1, MAB21L4, ASTN1, GPSM3, ADIG, NAT16, CCR2, KCNE3, PI15, CACNG6, MMP3, MYO1G, ANKRD1, TAP2, TMEM253, XPNPEP2, TXNDC5, PVALEF, CYBB, KLRK1, TUBB3, FCHO1, MS4A6A, OTC, LAIR1, CD247, DAZL, HLA-F, FCRLB, CXCL8, NCR1, ECEL1, RNASE6, SLC39A12, CD8B2, FOXP3, LSP1, ITK, WAS, TUBA4B, NXPE4, SLC22A31, ROS1, CD300LG, KCNA7, NETO2, TNFAIP6, NR0B2, PPY, BUB1, CLEC7A, APOA4, ZSCAN1, NALF2, PDZRN3, ASPHD2, FCGBP, C6orf141, LRRN4CL, ATP2B2, DAW1, SASH3, PRF1, ACKR1, CSF2, ADIPOQ, GNA15, GABRB3, VGLL2, AKR1B10, RNF175, DSC2, LAPTM5, NXPH4, DIO3, ACSL5, SPATA12, HLA-DMA, NCR3, PENK, MIOX, RAB27B, GRXCR2, ASPHD1, BCO2, CYP46A1, PSMB8, ENPP6, TASL, LHX2, HLA-B, KCNA3, KCNJ6, NTS, CR1, PYY, BPI, LAMB3, PLPP4, CCR7, GNLY, LRRC39, RASGRP1, BTLA, RIMS1, SHISA8, DEFB1, CLEC10A, UGT8, IL1RN, ADAMTS20, NPR3, THBS1, CMKLR2, CDH10, TRHDE, FOXP2, OSR2, EXOC3L4, IL22RA1, CNTFR, SPNS3, VGLL3, EBI3, MEI1, C1R, DHRS9, MAOB, WNT3A, ALX1, CYP26A1, TDRD1, GPR37, IL36A, NKX3-2, ELAPOR1, TAS1R1, TSPAN11, PEG3, F2RL2, CCL23, SAA1, MYH1, TXLNB, IL2RB, TNFSF4, MYBPC1, SBSN, ELOA2, FAM181B, NEB, FSTL4, COL6A6, HMCN2, SERPINA1, FRMPD4, EDN3, SLC2A12, GPA33, CXCL17, SPATA4, PLPPR1, ENDOU, PRR18, ACP5, GPR34, PARVG, PPP1R27, APOA1, SLC4A4, COLEC12, ATP4A, RAC2, SAGE1, MYBPH, KCNK9, MDGA2, GCGR, VIPR1, WNT4, HEATR9, ALK, CD226, IL16, CNKSR2, CD244, TNFRSF13B, MYT1, CTHRC1, CD84, HOXC9, CYP26B1, EAF2, DMBT1, MT3, KRT78, COL22A1, CD70, SALL3, PKIB, TFAP2A, RNASE3, CD53, COLEC11, RAB6C, IL10RA, HOXA9, PIWIL2, CAPN8, TSNAXIP1, ADGRG7, GARIN1B, APOD, POU3F4, MAS1, OR4D10, CSMD1, CACNA1B, SLC6A17, CLEC4D, SLC5A7, MLNR, ADAM8, CD5L, MT1HL1, GNRH2, PDYN, KLRB1, LHFPL3, RP1, IBSP, MUC1, JAML, NCAPH, SCO2, PHACTR3, CD40LG, TMC3, HOXA11, RAG1, SMPX, NLRC4, PTCRA, ASXL3, TNNI2, SECTM1, PRRX1, SLAMF8, SPHKAP, RSPH6A, TMEM40, LRRC38, CCR6, XAF1, ZNF729, NCKAP1L, EN1, TFF3, RET, LRTM2, COL25A1, CATSPERD, LRGUK, TREML2, ATOH7, TMIGD2, FHL1, UNC5CL, RAP1GAP, IL12RB1, TSPAN19, AQP3, IL22RA2, TNFRSF17, OGN, CALML5, AGRP, BPIFB2, FSD2, FAM20A, CA8, GAL, GDF10, LILRB1, TMEM176B, CXCL9, METTL24, CCDC194, CA12, SLC47A2, CEACAM8, NDST4, RXFP2, KCNN4, SLC7A7, ABCA6, AQP12B, OR2W3, DGKI, NT5DC4, ADGRV1, LIPJ, GLIPR1, ITGAM, VSTM1, EEF1A2, HTRA4, PLA2G4A, PADI1, GOLGA8K, KCNK16, SLC18A3, MYL1, CHST6, PDGFRA, MMP19, SLC12A3, SACK1E, ASIC2, MT1E, VAV3, SNCG, CNMD, EBF4, FBLN1, SUSD5, KIF5A, ADRA2A, FGFBP1, APOBEC3G, TBX22, ISL1, PLEKHG7, CRCT1, DUOXA2, TRIM10, COXFA4L3, MFAP3L, HSF5, LCN2, RTL1, MYL2, CSF1R, KLRF2, COL24A1, BPIFB4, GOLGA7B, NNMT, EREG, NLRP3, HAPLN2, BIRC3, DGAT2, SOD3, PTPN22, SPINK6, TMEFF2, PSTPIP2, IL18RAP, TREML1, NR2E1, KIAA1755, OR2T33, SLC27A4, SIGLEC8, CCL17, NIBAN3, HAPLN3, BICC1, EOMES, POPDC1, PCDH11X, MCOLN2, PFKFB2, TNNT3, PRELP, FCRL4, BIN2, PLP1, NMU, CEACAM1, DCC, KCNB1, SPMAP2, P2RX2, GPR25, MOGAT3, GP9, TAFA2, FGF12, RND2, IGF1, OR5A1, PDE6A, KRT71, TIMD4, GMNC, SPRR1B, FPR3, HSD17B6, GSTM3, MS4A4E, RCN3, MYBPC2, NTRK1, UPK3A, DLG2, GDF6, CFH, LRRC15, SCD, PDCD1, COL10A1, XK, IGFBPL1, MS4A1, CCR9, SIGLEC14, SLC5A8, MLN, EPB42, SPTSSB, NEURL3, CFB, IL2, RHOH, CXCR2, PIK3CD, TPSD1, ACTC1, SLC2A5, HLA-DQB2, CHRNA4, ISL2, OR3A2, BEAN1, SH3GL2, LGALS9, ATP2B3, NINJ2, SERPINF1, CLEC2D, PSG4, ADGRE2, MYL7, CD200R1, PTPN7, VCAM1, SERPINA3, GPR153, CAMK4, HCK, SEMA3A, TBATA, NIPAL4, GPR84, IFI44L, SIGLEC12, PSTPIP1, MCEMP1, FAM78A, ORM1, SIRPD, ATP6V0E2, ICAM3, PLAUR, OLR1, SULT2B1, MYBL2, ARL14EPL, COL11A1, PCSK9, AMTN, ARSL, SNTG1, HIGD2B, FFAR4, FABP4, SFN, AVPR1A, LGALS12, PWWP3B, CNNM1, GREM1, ZNF469, SEMG1, MMP23B, TUBAL3, FCRL6, BATF, RGL4, TEKT4, ANKFN1, P2RY13, SEMA6D, CHAT, SLC2A4, CD48, P2RX1, SP8, UGT3A2, NEFL, TAGAP, MS4A6E, UPK1B, HLA-DQA1, FOLR2, TMEM150B, ARMC3, SPRR2D, LRG1, MEOX1, MYO18B, RASGRP2, IGLL1, TMEM100, EDNRB, SORCS1, HHIP, PRRX2, SKOR2, TNNI3, SEMA3D, IL6R, STXBP5L, OR13A1, VLDLR, CCDC178, SLC6A15, ADGRF4, S100A9, HSD11B2, GBP5, MYOG, KCNE1, PTGIS, IL2RG, TRIM67, MMP7, CLEC6A, ST6GAL2, SPMIP2, OAS1, PSMB9, AKR1C3, GJA3, KCNN1, ACY3, ST18, FCMR, KRT16, TIFAB, CXCL14, FAM180A, IGF2BP3, NPBWR1, TMSB4X, THEMIS, LPA, RTP3, ADAMTS2, NEFM, SLC5A1, GPX2, ANXA8, HLA-C, PIK3R6, AICDA, LRFN2, DCLK3, SLC25A15, BTN3A3, MROH7, SLITRK6, DIRAS2, SLC6A4, C3AR1, FLT3, EVA1A, SLCO5A1, MATK, C1QB, IKZF1, HTR1E, OASL, HLA-DOB, ALDH1L1, SLAMF9, PAX1, ASGR2, VSIG4, MT1H, TEX11, ASAH2, CEMIP, C2CD4A, MAP4K1, LMX1B, ZNF831, ABCD2, LIPN, RADIL, OLFM3, PKHD1L1, CYP2S1, BNC1, BTNL8, CXCR4, KCNAB1, CD101, ASB5, SIRPG, MPPED1, EPYC, TPO, PTGS1, PPP1R42, SAMD5, KRT25, ENPP7, TMEM178B, LAIR2, XIRP2, RUMY2, TEX47, SLC25A47, NELL1, ARHGAP25, BATF3, OSR1, MRGPRX2, CD300E, CNTN1, SDK2, C6, SMR3B, IL36RN, HLA-A, PPP1R3A, WNT7A, ACTA1, PGA5, IL1A, IFNL1, KCNA2, CDH18, ADGRE3, KRT6B, TBX5, IL10, C3orf80, SNX20, TSPAN33, MAT1A, ACKR4, UNC13C, AKR1C2, CALB2, PMAIP1, TCHH, CFAP99, ENO3, RNASE2, GPR15, TCIM, BANF2, DPT, BIRC7, GPER1, ETNPPL, SLITRK5, ACTN2, DEPTOR, TDRD9, HLA-DPB1, RASL10B, TMPRSS6, ITPR1, CASR, LGALS9C, ADGRF1, DCLK1, TACR3, LRRC18, TEDDM1, GPR18, SCUBE1, APBB1IP, OR5AN1, CSF1, SCIMP, MMP9, NBL1, PLA2G2A, STMN2, COL6A5, TCN1, ARSF, GTSF1L, ASB2, CLPSL1, CCL18, CPXM1, LIPK, ASPG, SFRP1, STYK1, GULP1, COL3A1, DCSTAMP, PSG3, C2, TGM2, LAT2, SYT9, AFF2, RARRES1, ACTBL2, ABCG2, CARD9, GOLGA8M, CYP2W1, CXCL12, MYO1F, LRRC63, FCRL2, FUT7, MMP12, TRIM22, AQP7, ENTHD1, C1orf87, PRDM8, L1CAM, SCTR, KRT6C, FAM167A, IL21R, STAP1, LUM, LGALS1, FBXO40, KRT79, RASSF2, ANKRD35, TMEM215, FRMD5, CAMK2A, HLA-DQA2, ITGA4, SLC15A2, HTR2A, RBBP8NL, BTK, OGDHL, FAM240C, LHX9, INSYN1, ADCY7, KCNC1, LRRTM1, HOXC8, PLVAP, CLDN16, NWD2, TECRL, CDKN2B, SLPI, AMER3, NPY, ALDH3A1, CR2, PI16, OPN4, POU2AF1, CKB, HAS1, TRPM3, SPINK5, VSIG1, PDE7B, CERKL, INSM2, CD3D, ASCL4, CIITA, HK3, MYH8, CIDEC, KCNQ3, BEND6, CSF2RA, AOAH, FCRL5, KCNJ1, OLFML2B, PDPN, IGDCC3, KCNK3, CD300LF, CTRC, CD300LB, OTOS, FMNL1, SFRP2, CCN4, RBM20, H4C8, HHIPL2, CFHR3, CACNB4, CYP4F8, APOL1, MYH3, CDC42EP3, CTSE, SLC38A3, RAB3C, TYRP1, JSRP1, RSAD2, CLCNKB, PLPPR3, LGSN, TMEM278, RGS18, MCUB, GRHL3, CRLF2, CAMKV, EMILIN1, C5orf47, MSI1, VSTM2L, CCR5, TMSB15A, CD19, HOXC6, NR0B1, HCN1, LGI3, DRGX, NWD1, IL6, FMO3, CHST13, C22orf31, HOXA10, LY86, PDE3B, DRAM1, TFF2, CDHR4, KRT85, SERPINF2, KCND2, AMHR2, C1QL2, CD1E, IRF1, CHL1, CRABP1, SMIM32, FAM234B, GPR68, KLRC4, GNG8, PITX2, CYTH4, COL8A2, FGF21, SCARA5, CCDC154, SYTL2, RAET1L, TRDN, IL2RA, INHBE, MYOZ2, SRPX2, MROH2A, DRD1, VSIG10L2, TFEC, TMEM88, SAMSN1, IL1B, PCOLCE2, TPSB2, TAP1, UGT3A1, SPP1, FA2H, OR2T8, PPBP, SPIB, RHOV, PLD4, CXCL10, HS6ST3, KLHL3, GBP2, EMX2, TNFRSF13C, TRPV6, ENKUR, ARHGEF38, ITGAD, NOS1, C4orf17, RASGEF1B, ARSJ, CDH20, SERTM1, ALPK2, LST1, PLEK, PTAFR, TNFSF11, CSF3, KRT23, BTBD17, SOX14, KLRC3, CD5, KRT27, DPP6, SLC28A3, BEX1, WFDC6, SEMA7A, ADARB2, GABRA5, B3GNT3, PTPRZ1, PRKCG, KYNU, ITGB7, NKAIN1, ABCB11, CCL4, OR2AJ1, CFAP77, OBP2B, LBX1, KIF19, C1QA, HOXA1, CLEC4F, JAK3, FCGR2A, NCF2, CNTNAP2, PRIMA1, RASSF10, KRT19, JPH4, CHRNA2, CLMB, OTOG, TMEM163, CCL7, PSG8, CHRNA7, VMO1, ZNF536, ABCC8, HEMGN, INSM1, P2RX5, ICAM1, TRIM58, RNF150, HAS2, MS4A2, NRAP, B2M, SFTA2, NKG7, CEACAM21, WSCD2, SLC18A1, PARP15, GPR31, ITGBL1, EVI2A, MRO, ADAM19, APOA5, CD79A, TNIP3, LRP1B, PLA2G2D, HCN2, LUZP2, PSG6, ATP1B4, LCP2, CCL24, MB, RIPOR2, SIRPA, HS3ST1, HASPIN, ERMN, SEZ6L, CLNK, KCNA4, TNFRSF21, AMPD1, CCL3, MEIOB, CIB4, MMP10, KIRREL3, XDH, NRXN3, TMEM52B, HAVCR2, IFNG, GZMA, POSTN, BTN1A1, C4orf51, PLPPR5, GRP, GRIN2C, SH2D2A, SVEP1, KLRD1, RIPOR3, BATF2, ST8SIA4, ALDH3B2, GABRB1, CD6, PTPRO, HOXB4, SPRR3, ICOS, LILRA5, IL7, PLAU, PLEKHF1, CCL5, LCP1, PLA2G3, EPHA5, ALOX5AP, CXCL13, MUC21, PGLYRP4, IL1RAPL1, ELMO1, CD1B, GPAM, IQGAP2, FAM177B, CFAP161, DOK3, RIMKLA, FCRL3, OLFM4, CD3E, SULT1A2, LOXHD1, CLCA2, CA9, ACTN3, ADAM12, IGSF6, TMEM119, RIMBP2, CRIPTO, PPARGC1A, WDR72, ADCYAP1R1, CASP5, ODAD3, CREB5, OR8G5, APOL3, IGF2BP1, GLYATL2, FOXG1, ESM1, CHRNB3, LYPD6B, TMEM63C, PRSS21, AQP4, LY96, PMP2, IL37, MPPED2, HTR7, P2RX7, CHIT1, B3GALT2, KLRC1, SIRPB1, ONECUT2, IL23A, TOX, GNAT3, ANKRD55, SCML4, MAPK4, MMP25, ZAN, XCR1, ASPN, BTN3A2, PSORS1C2, TLR10, SAMHD1, EPPIN, SFTPB, IGFL1, CPNE7, KCTD8, SLC35D3, PDCD1LG2, OCA2, RUNX2, GATA5, TUNAR, RAB42, NPHS1, NPY4R2, PRSS12, PDE10A, SLC6A20, KLHL41, CD33, NEK6, SOSTDC1, TYMP, CFAP107, CTSC, KRT14, CACNB2, MSLN, PERCC1, TTC39C, OSMR, SLC27A6, INAVA, ADAMTS14, LPAR3, TRAF3IP3, DIO1, FERMT3, GRIK2, CXCL1, ZP1, PLEKHD1, GABRR3, IGF2, NIM1K, GSG1L, STEAP1, KLHL13, MMP13, ZNF385B, SERPINB2, PATL2, CXCL6, CFAP299, PDK4, PDLIM4, LRRC25, BMAL2, LCK, ALPP, LTA, BTN3A1, RASGRP4, OCSTAMP, ROR1, DOK6, PLAC8, C9orf152, COL12A1, BMPR1B, CD38, SPON1, NTSR1, CLDN14, TBXT, PVALB, RUMY3, KCNIP4, CACNA2D2, CDH11, IFIT2, KCNG3, AURKB, CLEC12A, LAMB4, SCG2, PAX2, TSGA10IP, ADAM23, TUBB8, MILR1, OR2I1, CCR4, TRIM46, COX6A2, PRRG3, DPY19L2, ADAMTS12, GOLGA8O, ABTB3, LYZ, CXXC4, C16orf89, SERPINB7, OLFM2, GPIHBP1, MX2, ALX4, MAFA, GBP4, HCST, FCGR1A, LTB, TRPA1, PIK3R5, BCAN, VSNL1, CYP4F22, MZB1, DNAAF6, GOLGA8N, CR1L, CACNG4, CIMIP1, URAD, BST2, PPP2R2C, PLCD4, CSTA, MYH2, SLC30A8, SLC37A2, CCL20, BRSK2, CD3G, CD4, CKMT2, NCAM2, C11orf86, RAET1E, S100B, OR2L2, KCNS2, NECAB2, UCN2, CCL4L2, CDKN2A, RTL3, ANKRD30BL, NPY4R, FATE1, CXCL11, FPR1, RASAL3, NR2F1, VPREB3, KLF15, C3, ADGRE1, COL1A2, ATP1B2, TNC, MGAT3, ZPLD1, CEACAM6, VAX1, SLC29A4, SCGB1D2, TNF, KIR3DL2, RBFOX3, ABCA12, SPI1, FCAMR, CCL13, LIFR, KIF1A, SELPLG, DTHD1, VTN, MTNR1A, IGSF11, CH25H, MAPT, HSPB7, GOLGA6L7, ALDH4A1, OSCAR, ATP12A, SPMIP6, SUGCT, CD28, SAMD3, MATN2, SFTPC, GOLGA8J, ST8SIA5, GRIA2, IL4I1, PTPRC, ADH1B, KLK4, CD300A, CPNE9, KMO, GRM7, GPR33, ART4, EPSTI1, ELMOD1, SH2D1A, NOL4, SIT1, GOLGA8Q, MUC16, LY9, NFE2L3, CD209, COL6A3, C5AR1, REG1A, KEL
Column: 423_2025_3623_MOESM1_ESM.xlsx-diffSig-gene

Paper: PMC11828823
